Paper: PMC3278922 (part 1 of 18)
Gene lists read by software from the paper's tables and supplementary files (Rummagene). Names were converted to human gene symbols, whatever the organism studied; row order is not kept.

Column: srep00264-s3.xls-Supplementary_File_01-Gene_symbol
Caption: Supplementary InformationSupplementary_Datafiles_excelsheets
Genes (2191): ECPAS, ZNF506, SEMA6B, ITGB7, SLC30A8, CALML5, ZNF320, XIAP, LYPLAL1, TANC2, SLC2A10, FOXA1, ZFC3H1, GDF15, ZNF410, SERF1B, BAG1, IL13RA1, DNAJA4, BTD, IFNAR1, SURF1, CDKAL1, MMP16, KLHL11, TMEM47, IRAK4, BRWD1, ADAM17, MEGF9, RHOBTB3, SLC19A2, ZFYVE9, CAMSAP3, PAPSS1, TRPM4, CDCA8, SPP1, SNAP29, TOLLIP, MRRF, ABHD15, ARRDC4, TRIM29, HNRNPA1, ELOVL2, UBR1, KCNK5, SCRIB, CANT1, GMPS, LAMC2, COL2A1, PCBD2, VPS29, MYO5C, RASSF5, CDH2, DCTN6, ALKBH7, PIK3C3, NCS1, GIGYF2, LBR, ST8SIA6, LTA4H, KLF15, ALG10B, CPSF6, RER1, COX11, GNPTG, ZNF92, NDUFC2, CEP290, ZNF264, ANXA1, ERRFI1, SNRNP70, LMBRD2, TSC22D3, STK39, SERPINB5, MTMR10, DNAJC21, FKBP14, DNAJB12, HMGCL, ZNF766, CASP7, SMAP2, TRIM37, CNNM3, TMEM214, ZNF431, RAB11FIP4, LRRC8A, UBQLN1, CCDC30, PKP1, CBL, CNOT1, MMD, KRT18, H4C8, PLEKHG1, PIP5K1A, ZNF24, NAA60, TRAK2, MPZL2, GALNT18, TBC1D14, PRKACB, EMD, MTHFD2L, TMEM127, RAPGEF5, CERS2, TRPS1, AGR3, NRAS, MRPL27, PDK2, SLC38A1, FAM3A, PODN, RUFY2, IL27RA, PAG1, THOC2, H2AC11, VLDLR, IL6ST, CCAR2, NUCB1, MPDU1, EVL, LETM1, LDLRAD3, RETREG2, DCXR, YES1, MB, CDCA7, SLC29A3, NECTIN1, TUSC2, NDUFV3, PPIG, TBC1D9, UBE3B, GZF1, SHLD2, PCGF3, NPR3, SNRNP25, SORBS2, NTHL1, ZNF576, VIRMA, SCRN3, MSANTD4, MIEF2, ICE2, NOL7, KIF1B, NDUFA5, COX18, NKAIN1, CCNI, ALDH2, PRRX2, GRPR, HIRIP3, PLAAT3, STEAP4, HENMT1, C6orf120, ABI1, FEM1A, PDGFB, SH3KBP1, SMARCA4, GSTT2, CCL13, IER3IP1, COG3, PTGES3, CACFD1, CADM1, CAPN6, PIGT, KMT5B, TUBB3, LONP2, ZNF207, KIF5B, YTHDC2, SMARCA5, SECISBP2, ZSWIM8, C4B, BEND3, ZNF493, KIAA0319L, ACOX1, C4A, HAUS7, MOB3B, MX2, ADCY9, FAM204A, ZNF689, ATG9A, NPEPPS, CCNH, GOPC, TUSC3, REL, CDK17, SRPK2, LGALS3BP, RCN3, SLC35F5, IMPA2, CSPG4, H1-1, TNFAIP3, PRR15, GLUD2, TMEM94, CORO1B, TCTN2, PLEKHG4B, DSTYK, CD74, RHOT1, SLC27A4, CYBC1, HLA-DRB1, ETV6, SPSB3, PRRG2, BPTF, TBCE, OARD1, GASK1B, KICS2, TNKS2, SUSD2, NADSYN1, ODR4, C1GALT1C1, FBXL20, GPM6B, MYNN, MRFAP1, MAP9, PIGK, ARL1, CERKL, ZNF429, BOP1, CORO2A, SEPHS1, CALCOCO1, ZNF680, EXOSC3, COQ4, AFTPH, VPS39, ATP11C, CLOCK, SCAF11, S100A10, ITGB1, TNC, HSP90AA1, NFE2L1, FUBP1, SLC41A2, ZDHHC13, NUDT12, LSR, METTL8, TLE3, TMEM254, FAT2, ECI1, YAP1, USB1, SCAF8, KRT17, TIMM23B, RAB1B, KITLG, WIPF2, CFDP1, MRPS25, RPS27L, FCGR3B, SRR, NDUFS8, SLFN5, ZNF552, PHYHD1, KRTCAP2, CYTIP, UPP1, CLTC, KIF16B, BMS1, SLC6A14, NUCKS1, ECHDC1, ERO1B, MDFI, CLGN, NKAP, PDIA4, RB1, VPS16, SUN2, KLHL22, PCSK7, COG1, KLF5, SHMT1, PLA2G12A, ARFIP2, CLN8, CYB5A, KLHL2, TIGAR, ANKS1B, FCGR3A, FOXN3, C1GALT1, SERF1A, RAB26, NES, KCTD15, TMEM65, MGMT, CEP68, SF3A1, HEBP1, GOLM2, ATRX, ZNRF1, AP1G2, GLUD1, SHPK, TLR2, TMEM184C, TNRC6A, SH3BP4, CD34, FASN, YIPF3, ABHD3, GLA, TPST1, PPP6C, PLK1, HEXD, SH3BGRL, NR4A1, DCTN4, PSMF1, WWP1, HAUS8, FMO2, DEF8, ZC3H18, RFK, KRAS, HYCC1, SMARCB1, SQLE, GAPDH, HLA-A, CCL5, METTL2A, ZNF558, SLC1A4, IL34, DPP7, PEX19, PRTFDC1, CUEDC1, GYPC, ACP1, BAG3, CEP170B, IDE, ABAT, TFAP2A, ACTA2, MAST2, HUWE1, MINDY1, CYB5D1, DDX19A, KLHL36, CCND1, SDHAF3, CORO1C, CMC2, CBX4, BBIP1, CLEC5A, CYBRD1, ZCCHC24, CCN1, SPIRE1, PCDHB2, SIAH2, NCAPG2, MRPS26, LNX1, COTL1, ADNP, SLC39A3, IRX1, ARRB1, VGLL1, CRLS1, ASH2L, TSLIG2, ITPRID2, SLC66A2, ALDH1B1, HAPLN3, AKT1, TBC1D23, NAT1, ZNF468, PCSK1N, ADI1, ZNF107, PDE7A, CALD1, NBL1, MYLIP, CHMP2A, SERF2, ERGIC1, MFSD8, PLP2, GAS6, GLYATL2, APH1A, DDRGK1, LPP, GNB4, ABCC5, PTPN12, YPEL5, ACADSB, CROT, ATPAF1, MORC4, TRIP13, VAV3, ANKH, RAB14, RGS5, PLAUR, ASPM, CYFIP1, GTF2F1, ASB7, SAMM50, PBX1, RBP7, FAM171A1, CLK1, NUS1, FIS1, ARL8B, ASF1A, GANAB, TIGD2, PKIB, ALG8, SCRG1, RNPEP, STAM2, SFXN4, SKP1, MICALL1, CA12, EXOC6B, ZNF629, APH1B, PLCG2, FAAH2, PLIN1, LIMK2, AHNAK, C12orf57, FBXO25, COPZ1, LGALS1, GNA13, CDC42EP5, UBE2K, NSMCE1, MEX3B, GBE1, LARGE1, FAAH, SMO, GLB1, PUM2, IDO1, BTRC, CCDC102A, UGT8, PLEKHF2, PNISR, SLFN11, HSPA9, ZNF44, MED18, ABCA6, MCRS1, PATZ1, ALDH18A1, ZNF350, DPH6, PTPRK, NDUFA3, NRBP2, RFFL, TP53BP2, CNN2, PLS3, TMEM222, FOXO3, ZNF254, ERBB4, BLOC1S4, JMJD8, PEX11A, ARHGAP32, NFIX, CDKL5, FAN1, KLC4, INPP5K, SMARCA1, TAP2, DDAH1, RMDN3, SLC27A2, EMP1, OCLN, STRAP, MOCS2, KRT16, CD86, EIF3F, EEF1A1, MAF, PADI2, WAC, FUNDC1, ALG13, APOL6, MFAP3, KRT81, FRS2, SACK1B, SMAD4, CX3CL1, PGP, SETD3, LPGAT1, MCOLN1, ATP6AP2, PTBP3, PLPP5, CGA, BBX, ALDH1A1, EIF4H, PPP1R1B, TCEAL1, EPHX1, SCP2, ASAH1, SDC2, RFLNB, RFC4, WDR55, ZNF577, SPINT1, MYLK, RIDA, DSG3, VPS18, LRRC40, TSPAN31, FLYWCH1, NDFIP1, ZSCAN18, WDFY3, ACLY, SLC30A9, KRT6C, PLEKHF1, GLIPR1, ZNF613, NOTCH1, GAMT, BUB3, SPCS1, ARFGEF3, PPP1R37, TNFSF15, ESM1, CASP8AP2, ALDH3B2, CD180, PXDN, CYP4V2, ANKRD28, JARID2, FRMD3, TMEM9, COMMD3, TMEM179B, MLPH, PCBP2, HEXIM1, MRPL12, HMGN1, NFIB, MYOF, WIPI2, TRIM16, PRLR, RIMS4, DCAF10, EIF2A, ANXA11, HOOK2, USP39, VMAC, HAGH, MYL9, FLYWCH2, TMEM45A, COA5, ZNF234, DEGS2, MAGED1, TAP1, KLHL24, FLNA, EMC10, NAA38, MAOB, PPAN-P2RY11, GPRC5C, H2AC8, FBLIM1, DLG5, GPRIN2, MCAM, SCRN2, VPS37C, NHERF1, HDDC2, CCR2, TRIM59, LRRC8B, ZNF385A, SPR, N4BP3, WIPF1, MAPKAP1, CLN3, NUBP2, DNAJC14, EGLN2, TCP11L2, ZBTB26, CSGALNACT2, MORC2, H2AC4, LCP1, FZD1, SSX2IP, ZNF776, PDIA6, SPSB1, THBS2, NDRG1, SWAP70, MSI2, USP40, FUT8, ANKFY1, AQP1, SYTL2, FMNL2, RSU1, GOLGB1, MPHOSPH8, GLUL, ZDHHC24, TCEA3, SMCR8, ARNT, SUPT5H, TRIM5, BBS4, USP30, ZNF587, AAGAB, WFS1, PCSK6, TESMIN, SMC2, NSD3, DTX3, EIF4EBP3, TSKU, NUDT16L1, B3GNT5, YPEL2, TMEM161B, ULK2, PCMTD2, NT5E, NSMCE4A, COA4, ABCD3, ZBTB5, ZNF48, MKNK2, TMC4, SKA2, RIOK2, PPP1R26, NAMPT, KCNA3, GIPC1, CBLB, TMEM128, BICDL1, LYRM1, SGSM2, NCDN, G6PC3, CDC45, PGR, C19orf12, PHF2, TMEM192, GBP5, CALHM2, ABCG1, RNF10, UAP1, SCARB2, CENPF, ATE1, S100A2, SDC4, YIPF1, RPS6KB1, PPP3CB, MED24, SOX4, LOXL2, ARB2A, KCNN4, RAD51AP1, RANBP1, APMAP, ZNF274, HMG20B, TMEM79, SMAD3, ZNF737, FOXC1, CCNG1, PPT1, VANGL2, FAM174B, CXCL10, VAMP7, HOOK1, IKBKE, IGBP1, CXXC5, NPM1, FAT1, AP3M1, MRTFB, FUCA1, KRT15, AKR7A2, ZNF483, PRXL2A, MYO1G, HSPB1, DHRS7, NRP1, AAAS, GEM, VPS13B, CST9, SLC34A2, ZNF75D, ULK1, HMGB3, FAM110B, DOP1B, RAD21, STAC2, TXNL1, APOL1, ATOSA, TMEM116, CEP43, CDCA2, MISP, UBXN6, HECTD4, PABIR2, NRSN2, DYNC2LI1, ZNF12, SPARCL1, FYCO1, SYNC, SESN1, ENO2, BCL2L1, TTC14, KRR1, MMP7, NOP16, CRACDL, TRAK1, ELF5, PPM1H, DCBLD1, UQCR11, TMEM150A, UHRF2, SCUBE2, TNKS, MRFAP1L1, EEIG1, ACTR3, BACE2, HNRNPDL, CILP, ESYT2, USP16, PRRT3, CDKN2A, PPIP5K1, C1orf198, TET1, ICA1, SHQ1, SRI, KCTD18, AMFR, CACYBP, IQCE, ATRN, ZNF101, VWA2, SHROOM3, KANSL1, CMBL, VIM, ELMOD2, ATG16L1, SLC39A6, ZNF586, IGF1R, MCUB, MPHOSPH6, TUBGCP4, PFKP, CAB39L, SCIN, MGAT4A, SELENON, MLST8, SNRPE, RPAIN, SLC5A6, RND1, SLC7A8, GFRA1, TANK, TPT1, F8, TPGS1, MRPL10, ZDHHC4, KDM5C, THAP5, RNF13, RAB5B, ITGAV, BAD, SEMA3F, TJP3, ZNF100, LY6E, SCARF2, SAR1B, COPS9, NDRG2, ATP6V1H, CLIC4, NUMA1, DHRS13, LAD1, SLC44A4, ZNF430, GALNT11, NFX1, FAM174A, ERBB3, PPP1CB, ZNF771, PPP4R3A, DEPP1, RNF40, SLC16A3, TCN2, CHST11, TMEM109, AKAP10, SEC63, CCNE1, TUB, CRADD, LNX2, TMEM248, CCDC39, YME1L1, POMGNT1, PMPCB, SLC1A2, TVP23B, ISCU, ZNF432, BTN2A1, HCAR1, TMEM51, TMEM106B, HERC3, COQ2, FAM180A, EGLN1, RUSF1, CLEC7A, CDS1, RHOT2, SF3B1, MON2, PRR15L, ZNF675, SLC7A2, BIN2, POLD2, SORBS3, VKORC1, EIF4G3, TSPAN3, BRI3, TRAM2, MELTF, JKAMP, ABTB2, EXOC7, MPV17, BTBD3, RANGRF, LRG1, WDR44, GALNT6, XPO5, CYP4Z1, DPY19L4, EXTL1, SUOX, PTK2, ATP2B1, DMAC2L, TTC39C, DIS3L, CNN3, PTPA, USP46, SORT1, NPNT, TENT4A, LPIN1, UBIAD1, SERINC3, CAPRIN1, E2F3, GTPBP10, FBXW2, GATAD2A, ZG16B, ARL17A, SIPA1L2, UBR5, IL20RA, TSPAN15, MAVS, CDC7, PRDX3, ZBTB7A, WDR73, GATAD1, VCF1, ILRUN, PLOD3, SESN2, DNAJC15, SH3GLB2, RHEB, SLC30A4, DGKD, EXOC6, TMEM170B, THEMIS2, AAMP, POLL, AKAP11, FAM171B, DCAF16, WFDC2, CYB5D2, ZNF462, DHCR24, PGPEP1, PALM2AKAP2, ACADS, SLC16A6, SNTB1, RAB6A, MDM4, PTGES2, SNX13, MTREX, XPO1, KLK6, ZNF443, ESR1, FBXL5, S100A8, CRY2, BCL2, TNFRSF21, AVL9, PHKB, ZNF785, H2BC3, NDP, ETNK2, UBE2E3, CPT1A, HNRNPA3, SLC39A7, MIF4GD, IFT22, LONRF2, MACROH2A2, POLH, SYAP1, TCEAL3, RPS6KA3, LMO4, HLA-DPB1, MRPL24, NFIL3, MIPEP, EML4, SRP19, GPD1L, SLC48A1, POLI, ACTG2, ATP2A3, LRP6, RMND1, CDC42, UBE2B, ECE1, SLAMF8, BOLA1, CACNG4, OSCP1, DENND1B, RAD50, TOP1MT, TMEM62, FAM219B, BTN3A1, AGR2, KRT23, CRIP1, SENP1, COX15, SIX1, SRC, IFNGR1, HEXIM2, GBP2, ALDH3A2, GLIPR2, C18orf32, PFAS, IFT70A, MAPKAPK5, SLC41A1, FLCN, TMEM50A, LYPD6, KLHDC3, PLEKHA6, SLC66A3, COL6A3, TOMM40, CERS4, LY6K, PTP4A2, HILPDA, APP, CYTH2, CXCL11, DBN1, CBR1, SFT2D2, PDE8A, SYNE3, ARPP19, SYNGR1, ZMYM2, IFI27, CCDC25, EZH1, USP54, TMEM268, C1S, YPEL3, TMEM205, MARVELD2, NME3, TTC3, TBC1D15, SOX10, ITM2C, PEX10, HSD3B7, AVEN, STAT3, ATP8A2, DEK, CKS1B, BIN1, PLEKHO1, ACACA, NUDT4, TOM1L1, DNAJC12, ERG28, ZNF557, MED13L, SLC16A1, CLEC3A, ZZZ3, PRR11, MAEA, CHRAC1, FBXW11, SACK1D, IRX5, RNF141, MFAP2, DPY30, CDK19, IKBIP, MATN3, ANAPC4, IKZF5, VEGFA, GUF1, ALDH5A1, TOR4A, TTI2, GPR108, HACD3, TSPAN1, SDSL, NCK1, CD99, RUFY3, C3orf52, LFNG, DNAJC16, SDS, TNFRSF11A, MET, PRKDC, GTF2A1, RCC1, TP53RK, RTN4RL1, RAB27B, NCOR1, PTP4A3, VPS8, METTL1, PCBP4, CPSF2, RAB11FIP1, NMI, FAM89A, THSD4, LAMA2, ZNF304, REPS2, ARL4C, CRB3, ALCAM, SHOC2, ZNF615, DENND4C, SPATA13, MTRES1, SORD, ZSWIM4, GSDMC, GLCE, SMARCAD1, PRKAR1A, STK38, RHBDD2, SRARP, LAMTOR2, HRCT1, SKIC8, SDR39U1, EEA1, H4C13, UNC50, PTK7, SMARCE1, EIF2B1, PTP4A1, UTP4, TOB1, BCL2A1, VIPAS39, ZC3H10, DAPP1, FBXW9, MMP1, CHI3L2, SERPINB6, AIF1L, PRKCA, PTEN, ETAA1, ADM, ITM2B, OCIAD1, SNURF, FN1, CSNK1D, HIP1, VRK1, GJA5, CHMP5, CTTN, MXI1, ZNF652, IRS1, BHLHE40, BBS10, SCAMP4, ZNF808, PHF20, RASSF4, UVSSA, CAVIN1, TASP1, CENPW, PTGER3, TAMM41, BCAS4, SORBS1, SYDE2, SNX15, CENPC, PAQR3, CDC20, AKR7A3, PIK3IP1, IFNAR2, AREG, B4GALT1, SUSD3, ATP2A2, PRRC2A, LLGL1, ASAP3, P4HTM, ZNF696, EMC4, PARD6B, ZFP3, BCAT2, PPP2R5A, PDIK1L, FBXW8, AR, ZKSCAN1, ANXA9, RNF2, SF3B4, TPM1, RALGPS2, MIOS, GSPT1, C2orf15, KRT7, KGD4, GSTM3, POU3F3, PUS7L, TMA7, ZNF83, PIBF1, GABRP, ETS1, MYO5B, SLC30A5, GAK, TFF1, KCTD3, HECTD2, PITPNA, LANCL2, GEMIN5, C8orf82, S100PBP, IL2RG, CD44, PTMS, PIERCE1, HSP90B1, PRCC, KCTD2, TBC1D16, P2RX4, CBR3, HS6ST3, DDR2, METRN, COX8A, SERTAD4, PRDX4, RAB18, RERG, TMEM219, BLVRA, ARHGAP21, MCM4, CCDC170, IFT25, MTNAP1, CELSR1, GOLPH3L, EPHB3, FZD8, ELAPOR1, FBXO4, EPB41L2, ZNF292, ST8SIA4, TSLIG3C, PTX3, SLC39A11, DCAF8, FZD7, NSF, MTMR14, TOM1L2, MCCC2, ACTR3B, MIGA1, PUM3, CDK14, NXT1, GATM, SPATA2, PLEKHB2, PABPC3, UBD, SERINC2, PDIA3, RAB11A, TANC1, IFRD1, SMARCC2, CTTNBP2NL, MEAK7, THRA, SCOC, ZYX, CBFB, ARSD, TEN1, TOGARAM1, PPP1R7, HLA-DPA1, TENT2, WDR11, IQGAP2, AKIRIN2, NUMB, KRT6A, OXCT1, PIEZO1, LAMP2, ANKHD1, DDIT4, CIAO3, CTSV, FAM168B, FAM234B, GCSH, SOX11, NINJ1, PLEC, CEBPB, KIF14, BTG3, UQCRQ, TPSAB1, DSCC1, OGFOD3, PRKX, ZNF703, NCK2, ZNF532, ERI2, SUMO2, PXMP4, PREX1, MRAS, SNX5, DLGAP5, EPS8L1, PTPRA, CYB5R3, VCAM1, MED30, RGMB, CYB5R1, KATNIP, SCYL1, RPL39L, OLFM2, VASN, TADA2B, ADAMTS15, MTARC2, PLPBP, POU2AF1, PRDX2, ISCA1, JPH2, CENPL, NUP153, ANKS1A, CALCOCO2, TREM1, PGCKA1, RPS6KA6, ASCC3, ASS1, MRPS34, COMMD1, HERC1, VSNL1, IRAK1, MAN2B2, TMEM129, KRT14, CLCN7, TMEM185A, DUSP5, SYT17, SCGB2A2, PDCD4, RNF103, TNFRSF10B, NRP2, TMEM59, CCND2, PCM1, ZBTB41, RAB11FIP3, SMARCD3, RAP2C, RMDN1, GATA3, NT5C, CCNDBP1, BCCIP, LIG3, KEAP1, ST6GALNAC2, CST3, GAN, HEATR6, DUSP4, SOCS2, HJURP, CACUL1, EEF2, TOX3, TMEM135, PCYOX1, ATP6V1C1, H4C6, BCKDK, NECTIN2, VDR, FCGRT, STUB1, TSLIG3B, NUP155, EVA1A, COG7, MDM2, PFDN6, FDFT1, ALAD, ETS2, PI4KB, CHRNA5, HLA-DMB, KDM4B, HEATR5B, C1orf115, CHST3, ZNF440, DDX17, CTC1, SOSTDC1, CAPS, TPD52, CSNK1A1, PHACTR4, IRF1, EPG5, MLLT11, ADH1B, EIF4G1, STN1, TPM4, SYNPO2, MGST2, BDH1, TNNI3K, RPL22, SLC35D1, GNAQ, AP1M2, TLE1, CEP83, GPR160, PAFAH2, ACAP1, HSPH1, SLA, ZNF397, ZNF836, CASZ1, AHCYL1, TMEM43, PIGO, ZNF805, PIK3R1, MMP9, CPA3, AFF1, SIPA1L1, PAM, RETREG1, SLITRK6, MEAF6, CDK2AP1, IFT140, RNF213, S100A1, SRRM2, MRPL54, SPRYD3, ZER1, ZNF700, ARSA, GLI3, BUD13, SARAF, GDPGP1, ZNF189, CALHM6, MAPK3, ELP2, AZGP1, THUMPD3, AARD, PALLD, KLK5, SMN1, ZMIZ1, FMN1, RPS23, PLAU, MAPK1, MREG, PSMB9, CLBA1, PLOD1, LAMB3, CDCA4, AGGF1, BTG2, ALDH1L2, LRIG1, RPL31, KDELR3, CEP170, TAGLN2, QDPR, H3C4, HNMT, ZNF329, STK17B, ANKRD30A, IGFBP3, TSPAN13, UBFD1, SLC29A1, ANLN, KIFC1, IFI27L1, TRIM2, SLC25A20, CCDC106, CHLSN, GPR157, STOM, TBCA, LIFR, CCNG2, VPS13A, SCGB1D2, SLC49A4, CASD1, GSR, BLTP3B, CLEC14A, ABCF1, MGAT3, SLC22A5, SYS1, ABCC4, FAH, LMAN2L, ZNF33A, SRSF11, SCUBE3, ARHGAP5, TGS1, PBXIP1, RABL3, PPM1A, MPV17L, SERPING1, UPK3BL1, AQR, RNF8, F2RL2, PNPLA4, TSPAN33, ARHGAP35, NPDC1, ZIM2, CTSF, CTBS, CEP104, PYCR2, PIGV, REEP6, PVR, RASEF, ALG1, RNF215, TMEM139, ABHD17C, BCAM, GSTT2B, CALU, AFF3, DAPK1, BTBD1, PCDH1, GBP1, KANSL3, HID1, ACTN1, EFNA5, FBP1, FANCF, TEAD2, GTF2I, PPP1R18, SKA3, ADIRF, C1orf122, DPP3, PIGG, JOSD1, ORAI3, SEMA4B, TPM2, TMEM8B, ITGA6, ZNF701, RLIG1, TPRA1, FXYD5, TENT4B, WDR54, AP3S2, H2BC11, BBS1, FITM2, DSC3, RPL39, CBX2, HIGD2A, ATP6V0A1, CIART, TP53INP1, CHM, PREPL, C1QC, ALOX5AP, PNRC2, TBC1D12, PIP4K2C, ZXDB, FBXO21, RETSAT, BCKDHB, PLAAT4, VEZT, SEC31A, BLOC1S1, OTUD5, SLMAP, WDHD1, FBXO8, CREB3L2, DCPH1, TRIM32, RASD2, CBX7, MAGI3, S100A9, AGL, ARMC9, TMEM231, MAGOHB, SHISA2, DCAF4, CDC42EP1, MTSS2, EMC3, PTPDC1, PDLIM3, INO80, TTC36, AMD1, STAT1, MGAT5, SARS2, NEK2, RORA, TSTD1, TPX2, ARHGEF3, BABAM2, ABCA3, SYTL1, MS4A7, TAPT1, C17orf75, NME5, DNAL1, ZNG1E, NXN, TRIM4, KANK1, PISD, TYMS, MYG1, TGFB3, ZNF14, TMBIM6, RSAD1, OCRL, TTC8, SRXN1, UQCC1, PXYLP1, DUSP1, KAT6A, FABP7, COX16, ZNF747, PTPN13, KCNK15, SAMD12, VAPA, KCTD6, RNF135, GLS, UGCG, TFAM, EDARADD, HTT, RAB3D, COPS2, SRD5A1, OMA1, EFS, SLC44A2, COQ5, PIGQ, RAB17, ZNF337, ZNF28, ACSS3, RBCK1, COL27A1, DNAJB14, URGCP, FAM241A, EPB41L5, CDH3, ZNF543, EMC8, RIPK3, PRNP, LARP6, H4C5, SLC35E2B, EIF3I, ELOVL5, RTN4IP1, ZFYVE19, NDUFS4, GALNT7, CETN2, SMIM14, MORF4L2, ERLIN2, DHRS7B, C11orf58, ROCK2, SH3GLB1, BIK, RARRES1, SMARCA2, CNPY2, CHML, PPDPF, AP3M2, SRGAP1, FNDC3B, SLC4A8, SLC25A17, TLDC2, C17orf58, LBH, MBD1, IDH3A, ID4, PHKA2, DSC2, TMEM87B, RPL35A, CYP4B1, SPG11, SPOPL, FSIP1, UBASH3B, HLA-DRA, THRB, VPS13C, GLYR1, CENPN, ITPR2, TAOK2, CDCP1, LTAP1, GATD1, ZNF322, IGFBP4, MAGED2, MIA, TTK, MTAP, PEX7, EGLN3, RCBTB1, NAGLU, ANKEF1, SPDEF, CDKN2AIP, HLA-E, RAMP2, GPT2, SEL1L3, AMDHD2, LYPD6B, NDUFB10, EGFR, CCNL2, NDC80, ZNF626, SLC43A3, PLIN2, BBOF1, CSRP2, ZFP14, ASCL2, KIAA0232, PPP1R3D, HLA-B, LUC7L3, SPAG16, SEC11A, ZNF510, SLC7A5, TUBB6, CERS6, SLPI, CCDC125, MTUS1, SLC11A2, MTURN, IFT172, PYCARD, ZNF43, SPOCK2, RELL1, MFAP3L, CXCR6, FAM120AOS, PNPT1, PEX11G, ENTPD1, APOL3, CLMP, HOMER2, ZNF678, KRT6B, LCMT2, MRC1, SBF1, ARL17B, SERPINB1, PDCD1LG2, LMNA, ARHGEF9, DNPH1, MIA3, DPM1, ZNF844, PSAT1, CNNM4, ZNF224, PPIP5K2, ACSL3, SDC1, COQ7, VPS25, MANF, TEX9, TBC1D2B, FADS2, COPRS, INSR, UROS, S100B, AIG1, HSDL2, SUDS3, SYNM, YIPF4, PPP1R14C, MATCAP2, ACSS1, KLC2, CTSC, KRT5, DTWD1, CFAP36, PRR13, BLTP1, ZNF490, SDR42E1, SLC35F6, SLTM, TRIM23, MPZL3, PPP6R3, CAP2, TMEM187, ITGA3, ZFYVE16, SMIM29, CD2BP2, GGH, SLC35A3, ZNF136, ZNF141, PTPN14, TELO2, TNS2, GJC3, WSB1, CERT1, RASD1, CHD6, MANBAL, C9orf152, ABI2, DENND1C, TCF7L1, PNPO, PIGN, CDT1, LLGL2, TMEM80, MANEAL, ATP5MC2, CUL2, COL14A1, CHI3L1, MRPL15, HEPH, AURKAIP1, EPB41L4A, RABGAP1L, HSPA4, TP53BP1, NAPA, AP1AR, UBE3A, ZNF280D, P4HA1, ERCC6L2, NFYA, NFIA, NRIP1, CBR4, ACVR1B, BLVRB, PYM1, SYNJ2BP, CPE, EN1, CHST15, ZBTB42, UGDH, TMEM14B, PPP1R14A, COLGALT1, ZFX, FOXP1, PLAAT2, EVA1B, LIN7A, TGFBI, DDX24, CREB3L4, VSIR, THAP6, ZFAND6, NUMBL, CFD, SPAG1, RABEP2, SRP9, SIDT1, CLDN1, AGO2, UBE2Q2, GRPEL1, STEAP2, SMDT1, SPRED2, TRIB3, SEC14L2, ABHD2, CCDC74A, MYCBP, CXADR, CIB1, KLK7, ECI2, IDH3G, ARSG, STS, VPS37A, ZNF814, TFF3, RRAGD, CCNB2, NDUFS1, MIDN, ENPP5, ZNF765, POLD4, BORCS7, SRCAP, GFER, RHOB, KIF3A, CRABP1, PILRB, NUP93, MFGE8, SAP30L, RAB21, PDPK1, ZNF75A, ECD, CRBN, ZNF217, GOLGA3, SFRP1, TTC39A, NDUFAF3, NABP1, APPL2, VPS72, UBE2D3, FAM120A, RETREG3, CXXC4, KLHL12, QNG1, EIF2AK4, VAMP2, PPP2R5C, RUSC2, KIFC2, CDK6, ANP32E, PDK1, ADIPOR1, CD302
